Source: Rummagene, which extracts columns of genes from supplementary tables. Genes are given as human symbols even where the study used another organism, and not in the table's order.

Genes (8): MT-ATP6, MT-ATP8, MT-CO1, MT-ND3, MT-ND4, MT-ND4L, MT-ND5, MT-ND6
Column: biology-13-00979.nxml-Table_3-Gene

Paper: PMC11726774
